Paper: PMC11794950 (part 2 of 3)
Source: Rummagene, which extracts columns of genes from supplementary tables. Genes are given as human symbols even where the study used another organism, and not in the table's order.

Column: 41467_2025_56590_MOESM6_ESM.xlsx-Sheet1-Unnamed_16
Genes (1677): LRIG2, CCDC66, PPM1N, RFPL2, SLC13A4, BPGM, ARHGAP28, MYH3, EXT1, RIN2, SAXO1, IDI2, NT5C2, DHRS3, CMTM6, SLC26A7, PTPMT1, LANCL3, NFATC2IP, MYRFL, AKAP14, CAPRIN2, PYROXD1, TTLL4, TSPAN9, SLC39A12, ANKRD27, SHANK2, SULF1, SPINT2, ARHGEF3, DNAJC30, CD4, CFAP74, HTR2C, DGKG, CCBE1, COBLL1, APOBR, STK16, UTP18, USP54, DYDC2, GPA33, CCDC30, HOMER2, C5orf15, KLHDC8B, NEK9, ACTL6A, ITM2B, ACOT11, ATP2B3, APP, SLC31A2, RSPO2, NDUFAF4, AGTRAP, ACOT6, USP43, DYNLT4, MAFK, SFRP5, TBKBP1, CYP2A6, PRICKLE2, GRN, PSAP, KLF11, NPIPB6, CPNE8, SLC27A5, GREB1, GRM8, RIC1, SMC3, CDH22, PIK3CB, LMNTD2, PPP1R3B, PRX, PDK2, RBM23, CFAP54, MTHFR, GOLGA8A, IL34, DRC12, IRF8, HDDC2, NUP205, PLD5, KRT5, ADGRL3, TBC1D2, CYP11A1, CCNL2, NFAT5, C7orf57, CCND1, CFAP45, SAMD3, HEPHL1, PRKAR1B, B3GNT9, CEP41, GPRASP2, BNC1, COG8, GALNT5, STK33, KCNS3, MYO3B, GSTCD, SLCO3A1, LRRC71, PGM5, FOXD4, IFT57, MARVELD1, CALHM2, ADAMTS17, NFS1, ANKRD37, SH3RF2, TPH2, TTN, SLC24A4, OBSCN, ANTXR1, SLC36A1, CFAP144, COMMD10, PCDH7, TMEM200A, ELMOD3, HPGD, RABL6, PRTG, NPIPB3, RAB27A, PABIR1, RBM11, RGL3, COG2, TDRD15, ADAMTSL5, PPL, SHROOM4, LIG1, GMPR, GPAT3, NFATC2, ELOVL7, RPP25, ISM2, APRT, SLC6A16, TESK2, ZNF536, PXN, ABTB1, HSBP1, NCOR2, SMPD3, STON2, LZTS2, MPP3, UPK3A, GNAZ, CLEC18C, ECEL1, UCN2, ELOVL5, ARV1, CD53, DDIT4L, ACE, SERPINB6, NPIPB9, CDK18, ADCYAP1, IL1RAP, PNPLA4, ZBTB7A, COQ4, ACOT4, C2orf81, CTSF, ARHGAP10, COL2A1, PATJ, HUWE1, TJAP1, CAMK1G, SLC18A3, ART3, MFRP, ECHDC2, SEMA3B, PCP4, CFAP107, PTPN3, SLC7A8, TSR2, EPHX2, FSD2, CA3, ICA1L, CACNA1H, SPNS2, CYP2W1, PLS3, FKBP5, TCF7, ANKRD30BL, CXADR, COL7A1, NCKAP5, DPCD, CLYBL, LRCH2, MITF, ATP13A4, EFNA4, KIF26B, STAC, MRPL50, UBE2E2, PCDH15, MXRA7, SORCS3, FNDC5, STARD10, THADA, ECHDC1, GALNT14, CAPZA1, SLC7A6, ZNF740, FAM151B, UBE3D, EWSR1, WEE1, STK39, KCNQ1, UST, UNKL, RPS6KA1, BTG1, CNNM2, GDF6, PCBP4, IL2RA, SKOR1, ELP4, LHX9, MET, EYA4, FITM1, EPGN, PRCC, ANKZF1, PSEN2, NR3C2, AMHR2, ZNF572, C2orf15, MTFR1L, MSI2, COL8A2, ADAMTS1, TAMALIN, PLCL1, CBLN1, AK7, CES3, AGR2, SERPINB1, AAGAB, CYP4F12, CLIC6, GNB3, PTPRG, PEX5, OGDHL, GSE1, ARHGAP35, CRYGS, MYLK3, SLC35E4, SAMD5, XDH, MDGA1, ENOSF1, PLA2G4C, LTA, FAAH, MAPRE2, ZNF521, PLS1, TMEM98, THRB, SCARB1, COMT, KCNJ13, KCTD8, HHATL, DLK1, FYCO1, NMRK2, DAPL1, BMP4, RINL, POMT1, CFAP70, PCSK1N, PDZRN3, REDIC1, SND1, AKNA, HSPB2, OTOGL, TRABD2A, CGNL1, GNGT1, HSD17B8, RSPH3, ZFAND3, ULK4, CA11, HOGA1, LRRC10, ULK3, TAMM41, KLHL28, SSBP3, TCEANC, CFAP221, CLSTN2, STRBP, KRTAP10-4, PDGFA, TTLL9, COX17, HS6ST3, SMOC2, SLC38A11, MSRB3, GNPAT, ABR, IGFBP7, C16orf46, LOXL1, PTPN6, ZNF557, ARL4C, NEK7, POR, LRCH4, GARIN5A, SMPD2, LYZL4, TANC1, ASB6, EXOC3L1, NECAB2, SMCO4, IPCEF1, CNKSR3, PLXDC2, SLC7A5, SH3GL3, AANAT, DTNB, C1orf115, RBMS3, N4BP2L1, CADPS2, CCDC91, MRAP, ADAM11, LUC7L3, FGD4, AIG1, SCRN2, BCL9L, SGK1, ATRIP, PCM1, RPGRIP1L, SLC4A2, SLC41A2, TMEM52, KIF17, CAST, SH2D4A, CTRB1, BCOR, RASSF3, CCSER1, PLEKHG6, CFAP57, CD320, ZFHX3, LRRC46, RASGRF2, CPEB1, ANKRD45, PLXNB1, TTC28, CACHD1, MYO5C, RASGRP3, VASN, CDR2L, IMMP1L, KCNG3, PALLD, TEAD1, CLIP4, TMIGD2, TGFBR2, NUP210L, SYNE3, NTN5, PNMA3, CPSF3, AKT2, LARGE1, CYBA, MAP7, CERS4, APEH, CHTF8, ADCK1, RBM47, RBP1, ENO4, NSUN5, CLDN16, AQP5, MYRIP, MYLIP, SUN1, NFKBIA, LYPLA1, KIAA1614, STIP1, CDHR1, CHST11, SMC6, ANKRD16, ITSN2, BCAS4, SIK3, MAST4, KCNQ4, TNNC1, ACOT9, PIAS1, NWD1, OVCH2, MDP1, FOSB, ZZEF1, RRAD, SALL4, ALDH3B1, FGGY, GALNT18, CHKA, F5, NFYC, WHRN, C14orf180, STOX1, YEATS4, CLPP, ANXA4, PPP1R3E, DMBX1, IMMP2L, VRK2, TDP1, EREG, CCDC68, SLC22A8, P3H3, CHID1, DNAI4, DNAJB4, COL9A2, MATR3, RRP12, UBXN10, MRPS25, PPP1R12B, KCNG4, PANK1, USP5, PLEKHA6, PROB1, VAMP1, LPCAT3, LRRC4, MARCHF7, ITPRIP, SLC24A5, MORN1, MAML1, PRMT9, UNC5D, SLC25A27, ABCA4, AP3B1, VWA5B1, VEGFB, SCMH1, PIP5K1B, HYLS1, CTNNAL1, UBE2J2, CDH18, INSR, RSPH1, SIAH2, CDH15, LIAT1, DRC1, ABCD4, SRC, TRPV4, TARDBP, CDADC1, OGFOD3, FBXW4, CD83, DNAH3, MLLT10, CD302, DAZL, SSH1, CD274, POLL, CIMIP6, CCDC178, NUDT4, RNF183, DMWD, SYCE1L, ANO2, PDE6G, YAP1, DAB2, CSRP3, PLCH1, DIRAS3, SLC29A1, ATXN2L, TMEM117, NUP62, PHF7, SRRD, CFAP43, SPTLC3, CCDC51, TEKT3, TAF4B, CRIP3, LRP1B, WHAMM, TRPM1, CD74, VWA3A, NCSTN, MYOZ2, FOXJ3, DOCK8, TMEM61, ZDHHC12, CLDN23, SLC26A11, HEMK1, ARID1B, ATP13A5, ERLN, FCHSD2, MRPL48, RGS9, S100A6, TPD52L1, SHB, DPY30, ARNT, ACVR1, PRKCZ, LARP1, CACNA1D, DHRS12, TMIGD3, KIF27, STIM2, SLC12A4, TRIP6, DRG2, MEOX2, TULP1, EXPH5, GPCPD1, SLC23A2, NGLY1, MID1, MPV17L2, NUP62CL, BEND7, CCDC33, NTPCR, PLA2G12B, KLHL15, ERICH5, NAAA, LRRC28, RAB17, MLXIPL, CLSTN1, CFAP61, RNF214, DMRT3, USP50, UNK, SEC23A, PTP4A3, BCR, USP34, MBP, RALGDS, KCNA5, NCKAP5L, JADE2, APLP2, IL1RAPL2, HEXA, ARHGAP22, CDC26, TBC1D30, GPR63, SV2B, CA14, CDH6, CYB561, CXCL14, PIERCE1, PNPLA3, TBC1D9, SYT17, PXDN, PPFIBP2, CLEC18A, GTF2IRD1, IHO1, RIN3, XK, PLCB4, MPZL2, ROGDI, AFF1, KCNC3, CERK, SMAD3, SLC35F2, USP32, ITFG2, TRAF5, RBM5, RBM6, KCNMB4, CDH24, RAB3GAP1, ART4, PRMT3, SLC7A1, RHBDF1, PRKAA1, CPM, BEST4, PACSIN1, CFAP157, ADPGK, TRAPPC6B, PNPLA6, PLEKHH2, LENEP, SYNGAP1, LRRC56, DHX34, PCSK5, ROR1, R3HDM1, TEKT2, MARCHF11, RPH3AL, CIBAR2, AHSA1, ITGA3, FAM89A, CRIM1, EIF4A2, MLYCD, PIDD1, RAB11FIP1, CALML4, PARP3, CLDN5, RXRG, CCDC183, ADH1B, DHX32, EPAS1, SLC5A6, PDE6B, EMX2, HEXIM2, PHACTR2, ZBTB7B, HECTD4, TIMELESS, CREBL2, GLRB, CYS1, IFI30, PAN2, MPDZ, EFS, CASZ1, RFTN1, DHX58, CDH23, RAB11FIP2, TCTN1, MAP3K19, CYP27A1, CCDC117, CDR2, FASTKD5, TMEM125, SOCS5, CHD4, NCKIPSD, TEAD3, CUX2, INO80C, STEAP1B, DNAH14, PAX6, BFSP2, MYOC, TMEM176A, PDE6H, ADPRHL1, SAMD12, LRP2BP, DUSP10, TPPP3, FUBP1, LMO1, ZSCAN18, ROBO3, SMYD3, CHRNA5, AQP1, HOOK1, TSHZ2, ADTRP, RARB, STAU2, SLC16A5, ACOX2, IFT70A, TSGA10, NECTIN2, GRIN3A, SERTAD3, CDKN1C, SMAD6, CCDC71, TDRP, GATAD2B, GPRASP1, POMT2, DNALI1, EPB41L4A, VPS41, CEP126, HOMEZ, SYNE2, GTPBP2, LLGL2, PRDM5, SOX8, STT3B, ADAM28, DCUN1D2, PKM, NCF2, MCFD2, PTPN1, TEAD4, DNAAF1, TNIP2, RNF10, DTNBP1, WDR90, ELMO3, CPVL, NXN, INTS3, AP3M2, NMB, LARGE2, AP1S3, CISD2, FXN, KTN1, HKDC1, TDRD12, SLC17A4, HYDIN, RRP9, AJUBA, SAMHD1, ARSB, GALNT10, NPIPB5, PPP1CC, FMO1, SNAI3, CERKL, NET1, PDGFC, SERPINE3, EPHX4, MOK, ZMYND10, FOXO1, PKHD1, BAMBI, SLC16A6, ATE1, CCDC28A, CMTM7, MGMT, UVRAG, MROH7, TNNC2, LRIG3, NFKB1, BACH1, IGSF6, CNGB3, FLNB, SPC24, ANKRD61, TRIP11, SLIT2, MORN2, FAM234A, MICA, SLC28A3, UNC119, YOD1, CHRM3, MYO1D, SIRAL2, SCD5, EIF4G1, SP5, GUCY2C, QTGAL, SMIM3, CFAP53, VWA1, TRUB1, SLC25A29, TTLL6, CRADD, PABIR2, SLC2A1, PPP1R3G, WWOX, VSIG8, ZNF607, PIGV, CPLX4, DRC11, SPPL3, PANK4, PRMT7, ABLIM1, ANKMY1, ST8SIA2, CLCN7, ARHGEF18, EML1, PRMT6, IRF6, NXF1, LAMB1, E2F8, RDH10, RMND5A, HBQ1, ALPP, GCNT2, CATSPERG, DCT, SLC29A4, DGCR6, TRPC6, CELF6, C20orf96, SLC12A2, KCNA1, PDE4D, MTFR2, LMAN1L, TNRC6A, SLC5A3, ITPR1, CMTM8, TPGS2, CFAP91, LAG3, PLVAP, TEKT5, ZNF469, NR4A1, SLC25A41, HNRNPM, TLK1, MAP3K1, SNX25, NTNG1, PRR29, FAN1, CPNE1, CLMB, SLC27A2, AKIRIN2, NISCH, DYNC2LI1, PABIR3, DNAJC7, GOLT1A, TCF20, COLQ, MCTP1, NLRP14, RNF152, ESCO1, LHFPL2, EPB41, TSPEAR, TBC1D10A, ASCL2, TRADD, PI4K2A, G0S2, GLB1, TRIM71, NADK, TNFRSF13C, FSTL4, UMAD1, TMEM184A, KCNU1, OSBPL10, MICAL2, ARHGEF38, TAPBPL, CCDC40, PPM1J, RCAN2, HYAL2, SPAG6, ZFYVE21, ERMN, KIF12, VPS18, GALK1, PRELID2, DDX60L, PLA1A, CEBPE, GRAMD1B, CYB5R2, CCDC180, ATP2B2, NSMCE2, RNF19B, FCRL4, NECTIN1, PRSS12, ERCC6, COL18A1, NELL2, DHRS2, ZBTB9, DYNLT5, VAV3, SPATS2L, TRAM1L1, NAA60, HDC, FUT5, COLGALT2, NPM3, NFE2L3, UNC13D, ZNF287, C5AR1, GARRE1, PPP1R13B, CAPN15, HSDL2, CD164L2, CAND2, LYNX1, LCNL1, GCLC, PBX4, PDCD4, HYCC1, SGCD, GDF7, HIF3A, DHRS1, WIF1, GNS, C16orf90, LRGUK, MMP21, AP3D1, B4GALT6, VEGFA, ABCA7, TRPM7, SPRYD3, MRPL38, TRIB1, CDS1, ADORA3, FGFR2, WDTC1, PILRA, PDK3, BST2, DENND1A, BLNK, BCAT2, BCO2, CHST5, RSPO3, WLS, PROS1, GJA1, TMEM201, ICAM5, ITGA2B, ENGASE, ANKRD1, ST7L, STAG2, SGSH, LPGAT1, PARM1, TMEM176B, PHF21A, GDF5, SOSTDC1, IL15RA, SOD3, VAT1L, SDK2, CRAT, MAGI2, ZBTB44, RBM20, RARRES2, ZNF217, THNSL2, ARMC3, CCDC181, TPST2, CHRAC1, RRAS2, SORBS3, APOA4, BCO1, PARD6B, PDE2A, ZNF558, FAM234B, DCAF8, MYCBPAP, KDM3A, GPNMB, P4HTM, CPA2, ATP7B, RGS7BP, SEC14L1, GSG1L2, PTPRB, GMPS, GRIPAP1, SULT1E1, CTSV, MMP24, SLC39A3, NOTCH2, PARD3B, MFAP3L, HLCS, TRAF1, STAT5A, NPNT, EGFL8, NAGS, KHK, FAM161A, CLCNKB, MYO10, FGF2, SLC4A5, FAM76A, CACNA2D4, CMKLR2, PHF11, TMEM45B, AEBP2, SEC14L4, DNAJB13, STYXL1, MOV10, CD300LF, CACUL1, PNISR, TMC5, DENND4C, PPP3CC, PKNOX2, FLRT3, IQCH, RNF212, BCAM, FRMPD3, KIAA1217, ZBTB5, PHRF1, MCF2, NTF4, USP53, CFAP99, OVCH1, SLC2A12, WDR81, CLN6, AMBRA1, TFAP4, NARS2, NHSL3, ANKRD18B, PER3, UBR7, ERMP1, KANK1, SLC5A5, KRT8, HSPA12A, SLC30A8, OPRM1, RAP1A, HIF1A, SMYD4, SCIN, CLTCL1, CLDN19, ESF1, BAD, DHFR, NFE2L1, HOXB3, PRKCQ, EPHB4, PRPS1, DYRK1B, SLC37A4, LRRC52, CABLES1, VSX2, ZNF483, AMMECR1, SPATA12, GPBP1L1, BICDL1, SLC35G1, FSCB, USP33, ZNF799, RNF31, SPATA20, PHF10, CXCL16, MOSPD1, CDRT4, LYPD6, ARSG, CLEC19A, TACC2, FAM180A, PALS1, PDZRN4, RBP2, CAPN12, CCK, PLEKHA2, ZNF630, DNASE1, GMNC, MED12L, BMF, NYX, NEIL1, PRNP, GRTP1, COLEC12, LDLRAP1, ABCG4, REPS2, RAB34, PTRH1, EBLN2, TEX2, KRT18, TTC7A, MPP7, BAIAP2, PRPH, ZNF335, PRDM11, TRIM73, EPB41L4B, SLC22A17, SLC6A20, ADARB1, CALB1, MMEL1, CFAP96, DAAM1, HECTD1, MIA2, DOCK9, NTF3, KLHDC7A, NHLRC4, NLRC3, NECAB1, PLIN5, LGALS4, HS3ST2, TTR, ZFR2, CDO1, CNTNAP5, ZNF641, DMXL2, PLOD1, PPP1R35, AKR1C4, PRDM16, SLC9D1, PCCA, TTC16, ATP2A1, PLA2G5, CRX, PPP6R3, CIB4, SPOCK3, RPGR, PCSK2, DRC3, IGF2BP2, ZNF780A, RHBDL1, CLDN4, DISP1, RIBC2, TLR5, THOP1, GCNT4, EML4, SREBF1, SLC39A1, FAM117A, FAM81B, DPP7, JDP2, WNT9A, ATP6V1C2, NUDT19, DNMT3A, DEUP1, PREP, ODAD3, LRRN2, OTX2, LGMN, NEUROG1, VIL1, OXSM, FKRP, SCAMP1, VWA5B2, FAM149A, COL17A1, SCNN1A, FGF13, NUPR2, WTIP, ZNF503, KCNK15, TPD52, GRP, UBTD1, ANKRD52, GULP1, RPS6KA4, DSN1, FZD2, TMEFF2, FAM13A, TRAPPC2, KLC4, TMEM164, ETS2, CLEC11A, STARD13, RCCD1, C19orf73, MIB2, MRPL53, PLD2, EXOSC10, LRP5, WDR54, CDK5RAP2, CRACR2A, EXTL1, TMOD4, STOX2, NRIP1, MPI, CACNA2D2, GPR146, ABHD14A, EPOR, ATP2C1, RTN4RL1, OR2AT4, MAD1L1, ARSI, NANOS1, GPR160, CLDN3, WFIKKN2, SMPDL3B, RCHY1, GALM, TNS3, CPEB2, SCGB2A1, LTB4R, MED25, TRIP13, POFUT2, ZNF76, ACTL10, WWC2, LDB1, SLC35F5, EMC2, SLC7A6OS, ATP11C, SHTN1, ERC2, TMEM64, FOLR1, TIGD2, TAF1C, FMN1, CCDC149, MEST, SERPINF1, TMBIM1, IGSF21, EFHD1, DNAH9, UGT2A1, MPP2, PLXNA1, C1QTNF9, GALNS, CIMAP3, FAM124A, MTHFD1L, PABPN1, FADD, RABL2A, EIF2B5, IRS1, GIGYF2, PEX14, PTPRJ, PRKG1, RASAL2, SAXO6, RHBDL2, PDZD8, SP7, MIPEP, ZNF544, HDAC4, CD151, TNFSF15, PPM1B, CCDC85C, CPT1C, SEMA3F, ZNF280D, CTF1, ATP11A, TMTC1, MID2, BTC, DNAH12, ADAMTS5, CLSTN3, MBTPS1, TMEM72, SPSB2, SOWAHB, CERS2, ABCC5, MTMR1, EMG1, USH2A, NOD1, MCM6, BSX, IL26, ADRA2C, KCNIP1, CUX1, TLL1, NEK10, ASXL3, CA13, CREG1, FSBP, SERINC5, NHS, GDE1, TRAM2, PRRC2B, COMMD1, RBBP8, ANAPC2, RAB40C, IGF1R, RBMS1, FARS2, RAX, CIMIP7, DUSP23, BCAR1, KCTD2, TSSK3, ZNF132, SLC18A2, CFB, MFSD11, LDB2, ALX4, FZD1, ISG20L2, PRKAG3, SEC14L6, C5orf22, TPBG, OSBPL1A, SPNS3, SLK, IL17RD, CCDC141, CFAP65, FOXO3, IGSF9, TSC22D1, ANXA11, SLC16A10, SCN8A, CAT, NSUN7, RHBDF2, STING1, ORMDL3, DENND3, TH, HEXB, CLEC18B, BMP7, MBNL2, PDE11A, NEK11, CLCN3, PRND, ABCB1, FBXO2, SLC16A12, GCHFR, ZNRF2, CNTN3, STRN4, IARS2, SLC25A51, SNCA, FAM171A2, STX11, RERE, SLC50A1, SLC19A1, MOGAT3, CFAP52, PKP4, NME9, SYNPO2L, LIMK2, SHISA8, PKIB, LRRC73, LGR5, RGS9BP, ST3GAL1, CLDN1, TACR3, RCVRN, BRD10, NOS3, RSPH9, GRB14, LGI1, PDP2, POLR2L, WDSUB1, CA2, FAM20A, CYSTM1, BTD, REPIN1, SPACA5, RPA1, SPATA18, ZFYVE28, TPRN, PHF1, ZNF711, CCDC8, CD33, CLK1, CPXM2, TMED1, AKT1, MLLT1, TSNARE1, CFDP1, PIEZO1, IP6K3, DSC2, MAK, HS3ST3A1, AKAP9, SLTM, CLN5, KRT81, JMJD8, EFHC1, FABP1, ITPKC, SETDB2, SMIM5, KLHL29, AP1G2, ADIPOR1, PRKAB1, FOXJ1, NME7, VTN, PIP4K2A, TGFBR3L, HSPA8, DNPH1, USP46, MRPS6, STKLD1, ZNG1A, NOS1, SFXN2, CRABP2, SLC25A48, CBLB, DYRK3, TTLL3, ZFYVE16, GPR3, LATS2, VILL, ASB13, KL, SATB2, SLC19A2, KAT2A, MAP3K8, CARM1, TSPAN4, UGCG, TFPI2, PLA2G15, RIMS3, IZUMO1, KDR, CTSD, CACNA1F, RAB3IP, DAPK3, SFMBT2, LMX1A, ZBTB34, HMGCS2, EFNA1, MLANA, WNT2B, ZFP41, MCF2L, IQCF1, RD3, NASP, SLC20A2, MGST2, CHTF18, OSBP2, ZFP36L2, CATIP, GHR, P3H2, PM20D2, SLC45A4, SEC14L5, C20orf203, TTLL5, MRPL28, PCED1A, LRRC18, PARVA, CLDN2, KMT2E

Column: 41467_2025_56590_MOESM6_ESM.xlsx-Sheet1-Unnamed_22
Genes (1374): SLC6A11, SH3BP2, CPSF4L, TSPAN14, MRPL24, PSMB2, AAR2, KLHL24, LDAF1, THOC1, COL11A2, KLHDC3, CYP51A1, HERC6, NEK4, NKD2, PMEPA1, ECSCR, MOCS2, CACNG1, MGAT5B, KCNN3, ASB18, NFIB, PGAM1, FAM117B, CEP250, RMDN2, CD163L1, ZNF622, AIDA, SLC13A3, ZBTB17, CHRND, RALY, SBK1, ZNF532, USP37, CCDC47, ACKR3, SUPT7L, TFAP2C, DDX54, SUN3, POT1, ZNF133, EFTUD2, PTDSS1, RAE1, PSD3, DEPDC1B, GSTO2, CIRBP, HSDL1, HEATR1, SCGB2B2, PRSS3, SH3BGR, UBE4A, CENPA, YIPF3, IRF9, FANCD2, UQCC4, JAM2, RBM22, UBE2I, BMPR2, RCAN1, FSCN3, ANK2, ARHGAP19, PTCH1, SCO1, EPC2, MRPL42, FHIP2A, KIRREL3, TERF2IP, SAPCD2, PRPF40A, KBTBD7, GRM3, SCCPDH, NUP133, GEMIN6, ACAA2, CISH, CD36, CACNG5, HCFC2, TMEM222, OPN5, PRR36, SPATA31H1, VGF, MAP4K4, PPFIA3, IRAK2, C11orf87, POU6F1, ENTREP3, GUK1, ZCCHC14, FAM9C, MLIP, MRPL35, ZDHHC18, HECW2, WDR74, ATCAY, LAMA1, CELF5, MUSTN1, RPL7L1, IFI44L, ARF1, ARID3B, JSRP1, PHLDA3, TLR7, ZNF197, CEP89, TMOD2, DDX42, PLCXD2, HOXB5, TADA3, GJC1, GUCA1B, MEF2C, BIN3, DCAF10, NFKBIE, GPX4, TAGLN3, TBC1D22A, ASNSD1, TOR1AIP1, PFKL, BOLA2B, CARMIL1, LRRC1, BAP1, MARK4, LRRTM2, IPO7, UQCRC2, PLAT, SLC25A38, SNAPIN, TIMM21, HACE1, SLC35D4, UQCR10, SAP30BP, DNAAF9, NPL, ZNF114, ATP1A2, METTL26, ERICH1, HECA, TIMM10, STX1B, ATG101, GLYR1, VPS11, GOLM2, RAB11B, SLC34A2, ZFP1, LMNB2, THY1, TACR1, C9orf72, DPF1, NAE1, ATRN, TRMT10B, SGO2, RAG2, AMN1, ZNF821, TMEM169, EZH1, MOCS3, CHCHD6, ACTR10, NOL4, PUM3, RNF168, PNKD, OPA3, AP2A2, ZNF513, SMARCD3, C4orf36, KIF5C, NPM2, LSM2, TBC1D23, CITED1, TF, REXO4, SVBP, SLC44A2, TNFRSF11B, HMGXB3, POLR3A, CAPN9, PHLDA1, INSIG2, SLC5A4, TMED8, TMED6, SPEN, SPECC1, PYURF, ARHGEF26, FAT4, SLC12A6, UQCC6, SORL1, TRPC1, FUT8, HOOK3, IDH3B, CDK11B, ACY1, EIF4E3, CKLF, HBEGF, MRPL14, ZBED8, FGF1, PDS5A, ANKRD40, ADAMTS13, ZNF135, FAM133B, DAZAP2, TC2N, CIMAP2, GNB1, SOX4, SPATA24, CYTH2, QKI, NGRN, TNFRSF10D, FMO4, SHC3, MIS18BP1, SYT11, MVB12A, LAMB4, RPS15, DNAJC12, VLDLR, ATL3, AGO4, DHCR24, ZNF664, CTPS1, SLCO1A2, RAB35, YBX1, BUD13, TNFAIP1, PP2D1, IL17D, KIF2A, NCAN, LFNG, TMPRSS9, ZCCHC17, PIK3C2B, ZNF691, GPATCH11, SPRED2, VEGFC, CORO2B, OSBPL6, GFAP, EIF2S1, SEMA6C, RPS3, KATNAL1, APOLD1, IFIT5, MEX3A, GSTZ1, HTR2A, STK32A, RELT, ABTB2, SRSF5, SKIC2, BCL7B, MYG1, CKAP2L, DCAF17, PLEKHF1, ZC3H4, SLC44A3, SEMA4F, KLHDC8A, PHF19, BKGD, TEX264, FYN, GNB4, CNIH4, NEIL2, ACTR5, GMPR2, NYNRIN, ATG16L2, CMTM3, NAV1, ZNF555, HOXB2, NFIA, VPS37D, ZNF486, CAMTA2, MN1, ABCF2, RHOBTB3, CMTM2, STX8, FOXM1, GATC, NFYB, LAT2, GALNT16, EPN2, RPL36, SCG3, NEURL1, SNX27, KLHL34, ASNS, VPS4A, ABCC11, MTNAP1, RRAGC, OR13A1, ZNF710, NR2E3, ISLR2, RAB4A, VDAC1, CCDC112, ZNF540, ZNF77, TBC1D22B, FSCN2, TMOD1, DCST2, PEX11G, C10orf62, ARC, ZFP64, LTBR, EIF2B4, UQCRH, GATB, ERBB2, FRMPD1, ZNF774, ALCAM, LIPI, SGPL1, PPME1, KPNA2, SLC35F6, PEA15, PSMA6, TXNDC9, FAM228B, RNF25, ACAA1, TOMM7, EXOG, ARL5C, SLC22A7, FBXL20, RPL12, NR2F2, MEIOC, TPRG1L, ESYT3, SEMA5B, UBE2D2, CCDC43, FBXO27, TLCD1, ZBTB8B, AGRN, NRIP2, SHE, RALGPS1, NAGPA, LYG1, FKBP3, TMEM132B, MICALL1, C1QTNF7, SLC25A26, VCF1, NAT9, SPINK8, NEDD4, FSD1L, WBP11, CT55, TP53RK, DYNC1H1, PRDM10, POLR3F, TMEM53, TCTA, PHF20, MTHFD1, PCBD2, KIAA0586, PFKFB3, MTHFD2L, TSSK6, SHISA4, TXNDC16, KIDINS220, NAPA, PA2G4, PLAU, SRGAP3, KLF13, POLE3, ALKBH7, EGR3, POLR3K, UFSP2, IPO9, CEP164, NUP85, NR1H2, ALKBH2, ACBD5, TBK1, KCNIP2, FABP3, BET1, FBXW7, C6orf120, ITGB4, TBC1D13, PDE3A, RBSN, NOLC1, DDX46, S1PR3, RNF180, COBL, EEF1G, ARL6IP6, SDR39U1, TMC7, THOC5, APPL1, SHISA5, PARP9, UPP2, APOBEC4, VCAN, IGSF11, ERGIC3, NUDT22, POLR2E, IFT43, COX7A2L, ARHGAP31, LRIG1, DPY19L3, ARHGAP26, TIMM23B, NOP56, SF3B6, SDS, NDST1, HHIPL1, RAB39A, RTN4IP1, LARP1B, CLDN10, KHNYN, HSF4, RAPGEF1, SCARA3, PNMT, MYEOV, TSR3, TMEM240, ARAF, SPACDR, TIAM1, RNF215, SLA2, FLAD1, ATP6V0E2, XPO6, MARCKSL1, SLC6A1, MTTP, FOXRED1, HOXB6, TRIM50, GPR137B, MTPAP, TMEM80, TTC31, MED22, SSRP1, CRMP1, STMN4, RACGAP1, XKR7, ZNF48, SLC14A2, DHX35, MRPL39, SAMD9, ZFYVE19, ADK, IER5L, BPIFB2, SLC25A19, ATP6V1G1, NNAT, TMEM158, SCAMP5, C8orf58, RPL18A, FAAP100, DPYSL5, DNAJB12, NT5C3B, PSMB5, PDCD11, TMEM223, CBL, EXD2, STX12, UBASH3B, ZNF318, DTX3L, SRP14, GTF3C5, MGLL, SNAPC1, ACVR2B, SMAD4, ARHGDIG, SLC24A3, COL27A1, TOPBP1, SS18L2, NRP1, HDAC1, RPN2, ZNF213, YPEL4, MYPOP, PRKD3, MED30, HLA-DMA, ANKRD17, ZNF182, TRDMT1, HMG20B, ATG5, NDUFAF3, C9orf78, PLCD4, PLK1, NUP54, ZNF687, GTF2A1, SEC22A, C1orf50, NDRG3, COMTD1, NOC2L, RPL6, TSHZ3, MAX, LHX4, ATP8B1, DAZAP1, EVL, SPCS1, RSAD1, DLL1, CDH4, PAFAH1B2, DSCAML1, COPS8, ELOVL2, ATP11B, SIAH1, ZYG11B, TUBA1A, SEC14L3, CLIP2, EME1, MAMLD1, MCUR1, SLC44A1, PIP5K1A, KDM7A, SLC61A1, TMEM163, MARCKS, ADPRM, FAXDC2, THEMIS2, C21orf91, ANKAR, LHFPL4, MBD3, EIF4EBP1, DPYSL2, FAM81A, BHLHE40, ALG14, FAM168B, RFC4, PEX10, MAP3K10, OPHN1, FEZ1, BCLAF1, PUS10, SLC4A8, SOX9, KIF15, ALKBH4, KCNG1, RPAP3, IFI44, BRINP3, TCERG1, SLC26A3, MBD1, PPIP5K2, EIF2B2, LEPROTL1, RABGGTA, CUL9, CREB5, HCN3, DOCK10, QSOX2, PSMG1, MAP1B, HNRNPDL, CYP2D6, CNIH2, KLK14, AKR1B1, TLL2, FIGNL1, POFUT1, MARCHF3, ETV4, AARS2, TUBB2B, SPRING1, SH3RF3, RUBCNL, UBE2N, TMEM160, SLC22A23, NHEJ1, ARHGAP11B, RPL30, RCOR3, NTRK3, STUB1, MRPS31, TMEM170B, LBHD1, AP4E1, ZBTB47, FBXW10B, ZMAT3, TRIM46, CEP152, LRRC4B, WNK3, RASL10A, MRPL19, KCNMA1, ZSCAN22, TRMT10A, PFDN1, PPP2R2B, B3GNT6, PLAC8L1, TBP, NDOR1, QPCT, HERC5, PHAF1, CCDC92, TOR4A, VHL, PPIH, RPUSD4, NDC1, PPP1R16B, ACTR1A, ETV5, ATF6B, AP1S1, RHCE, UQCR11, PRKCE, NDST2, MUC6, IFNGR2, SAT1, ARRDC3, HCFC1R1, CPSF2, POLA1, GPR156, RFTN2, SLC35B3, PRSS56, JPH4, NXNL1, RHBG, CHEK1, NSA2, RGS16, THOC6, NPAT, TMEM203, GNG8, EXD1, AP3M1, PSMD6, COIL, TSR1, USP3, GCFC2, GIMAP2, DUS2, C1orf74, PLK5, ZNF24, ABI3BP, VPS52, CNIH3, PLPP5, NEDD9, ZNF682, DNAJB11, ADCY3, NPIPB11, ACTN2, PIK3CA, HEPN1, RNF130, DYNC1I2, NDUFS7, B3GAT2, ADAMTS3, NOTCH1, C12orf56, TDG, KLHL9, MRPL27, FOXR1, SNRPA, CKAP5, CELSR3, BORCS7, DUSP8, EIF3C, DAGLB, KCNK6, PIGH, ZNF629, STK31, ANKRD29, SQLE, COLGALT1, WDCP, API5, RANBP10, TRMT1L, KIF18B, KAT7, RAB40B, BEGAIN, KIF1B, FARP1, TRIM14, RDH11, MMD2, CLMP, TMEM255B, RAB4B, SANBR, C9orf50, ITGA2, C1QL1, SAMD8, APIP, PSME1, FRRS1L, FRMD5, EXOC5, MLF2, NKX6-1, NDUFA7, RAPGEF6, DGCR8, OSGEPL1, LRRC3B, PTDSS2, TOR1B, MZB1, SESTD1, CNTRL, PAIP2, CALD1, ADD1, CORO1C, HEY1, RBL2, VCAM1, PIAS4, SPPL2A, KATNBL1, ARX, EEF1AKMT1, NACC1, GTF3C2, TAF6L, CBFB, RRP36, NAP1L4, CPSF6, AGFG2, ATP6AP2, SWSAP1, CASQ1, ZNF670, NF1, CCNP, TTYH2, C2CD4C, LRRCC1, IL12RB1, LRIF1, BACH2, CCDC9, GSK3B, ZNF689, POPDC1, MFSD2B, FRY, FDPS, RIMKLA, RGPD5, XRN1, FBXO8, ZNF263, SIRAL1, RTN3, PLXNA2, FAM168A, MFHAS1, GCC1, TXLNB, HES5, UBE3B, DHX8, PBX1, SPRED3, GPAT4, NEDD8, C5AR2, MATCAP1, SLC8A2, AGPAT4, TFCP2, TP53INP1, PAM16, CPLX1, DACT3, SCAF8, PNPLA2, CRTC2, AMZ1, IFIT1, SH2D4B, TUBGCP3, BCAN, WASF3, PTGFRN, KLHL20, PLEKHA5, PIWIL2, ZCCHC10, CEND1, CCT4, GMFB, DYNC1LI2, PRELID3B, CNPY3, BRF2, LGALS3, PAK1IP1, PDE12, B2M, JPH3, ZNF624, NECAP2, GRK5, ACTMAP, TNFRSF21, VANGL2, PTAR1, GGA3, C1orf216, DRAXIN, TOR1AIP2, PRR12, ZNF778, SHC4, SWT1, MR1, AAK1, TRNP1, VTI1B, SSR2, CDC42EP4, THUMPD3, GPR19, AKAP19, HAPLN1, FAM217B, TVP23A, B3GAT1, PPP1R14B, MSRA, SPMIP6, SESN2, HCRTR1, WDFY2, METTL18, HSD3B7, SETMAR, PARP11, FXYD6, ADCY5, HCCS, CNOT4, SSB, COPS7A, PDE9A, YY1AP1, C8orf89, RNFT1, PTP4A2, LPAR2, ADGRB3, HEY2, RLN1, EFCAB8, RNF187, MIA3, CPAP, PSMG4, GLTP, NKAIN1, ZFP90, CAV2, TERF2, H2AC25, FBXO33, ABHD10, ADCYAP1R1, PORCN, KLF10, MPPED2, LRRC8A, CLPB, DDX18, BTG2, CDK5RAP1, PSMB10, PJA1, TBCC, ZKSCAN7, COA6, TALDO1, XPO5, SMS, SRXN1, TIMM22, ATXN3, FILIP1L, EVC, GRIN2C, ZBTB7C, IGFN1, SLCO5A1, RALA, MGAT4D, CCDC121, ZNF516, ZNF639, FMN2, PARS2, TRA2B, MRPL2, TOR1A, CDKN2AIP, RPRD1A, SIRT6, MBOAT2, BNIPL, DLEU7, FHIP2B, MRPS17, HSD17B6, PLCE1, DNM1L, SEC11C, DZANK1, DPM1, RANBP6, MGRN1, TRIM47, PGLYRP1, GCKR, NSUN6, RUSC1, ZFX, ZNF101, PTGFR, ZNF883, FARSA, LEO1, NUMBL, RAB8A, PLK3, SPDYE3, PTPRA, THBS2, SREBF2, GUF1, MORC2, CC2D2A, PRKAG2, LCAT, CCDC50, LUC7L, HUS1, MICU1, GBX1, NTMT1, GRIN2B, STT3A, CFP, FASTK, CAPN11, RHOC, APC, NUDCD2, DCUN1D4, ZNF668, VAPA, CHMP1A, GALNT8, EIF6, YIPF1, NCBP1, MGAT5, CSRP1, GRIN2D, LAMP5, PPP1R9B, CHST10, RPS8, WDR37, LIMD1, ZBTB8A, ZNF592, TTC9C, B4GALNT4, IFIT2, AFAP1, BCL7C, RGS12, FDFT1, ZNF383, RBCK1, PTBP2, AXIN1, BAG4, ACAP3, MRPL4, CAMK1, SACK1E, PUS7, VIM, CYP17A1, CALCOCO2, TBCCD1, SPAG9, MAPK1IP1L, PPP2R2C, CDC5L, HNRNPR, PIGM, CASKIN2, SCP2, CCDC28B, CEP295, DHCR7, PRRX2, GGT7, ING4, FBXW9, ORMDL1, ZPR1, NKAP, IGFL4, SAMD4A, TUBB2A, RMDN1, NYAP1, ZNF497, RINT1, MAPKAPK5, FBLN5, FAM120C, TMC1, GNA12, C19orf12, TAGLN2, NSMCE4A, CHMP3, PLOD3, CD38, RASSF2, ZNF713, DDX28, REN, PI4K2B, RNASEH2B, SCAF4, RPP40, LZTS3, DHDDS, DIO1, ZCCHC4, MVD, SCN3A, PDE4A, SOWAHC, FAAP24, TIGD7, CCDC152, C22orf31, UBXN2A, CSK, HAS3, NME1, SCNM1, LSM6, HERC3, SOX10, EPB41L1, STAT5B, PPP4R2, PTGIR, PRDM1, RFC2, FKBP6, FGF17, NAA25, MIF4GD, RNF103, BROX, POLR1E, MAK16, P4HA3, HEPACAM, UNC13A, SRF, CALM2, ITGB1BP1, UBXN4, HIGD1B, MTX3, NRCAM, ZNF256, RPS14, GAS2L1, IFNAR1, SMIM13, FAM53B, RAB5C, GRK4, OLFML1, NEDD4L, FBXO21, HSP90AA1, TMEM259, NUSAP1, ITGA9, GLIS2, PLD3, ZC3H10, EFCAB13, MAP3K3, KIF5B, MED1, PIERCE2, ISCA2, LIPG, IRF2BP2, ZMIZ1, CEP290, NTM, NOVA2, NECAP1, ARHGEF2, CDHR5, TADA2A, FAT3, CTU1, CPNE9, RNF112, RAB6B, NIT2, DOLPP1, SLF1, ZBTB39, SDCBP, SEZ6L, TECTA, CBX4, CDK11A, SLC4A1AP, TIGD1, TSHR, ARRB2, PRKD1, RPL38, KCNH7, MRPS18A, COX4I1, SAP25, EBF4, FAR1, AP3S2, TRIM54, CDKN1B, RAD9B, SENP8, NDRG1, PRMT5, ZNF90, GPATCH4, SCLT1, TMED7, CHRD, TTC4, TET3, SPTAN1, C16orf96, FBXL16, ABCB10, RNF170, SETBP1, SOCS4, YEATS2, COMMD7, EIF3E, POLR2F, TIPE3, RPS25, DEMA1, HRH1, USP8, MAP1LC3B, SCUBE2, MEGF10, FAM219B, ADORA1, PRRT4, RGCC, ZNF66, ZCWPW2, SRSF2, NELFCD, MTBP, GINS2, RNGTT, ZDHHC14, DNTTIP2, ZNF500, JMJD6, FSTL3, DNAJC24, URB2, EDEM3, TMEM63C, XPR1, TBC1D16, TOX3, YIPF2, SYCP2L, ZWILCH, PNMA1, PEX3, FAM78B, ELL2, CCDC144A, PUSL1, CEL, FXYD2, LARS2, GRIN3B, APC2, FAM194C, UBE2O, SLC7A7, ADAM15, CDH20, STX19, CDK8, AZIN2, TULP3, MOXD1, PRKCA, SPOCK2, ANKRD24, ATP6V1E2, AREL1, MBTD1, SPATS1, PYGO1, PSMD5, SERINC2, POLH, NFASC, HIPK4, SGCB, RAB15, EIF3F, PODXL2, YIPF7, QTRT1, DLST
